Gene lists read by software from the paper's tables and supplementary files (Rummagene). Names were converted to human gene symbols, whatever the organism studied; row order is not kept.

Genes (7): RUNX2, CREB1, GALNT5, LRP11, BNC2, CPA5, PPP1R12A
Column: gkq095.nxml--Nearest_RefSeq_gene
Caption: were sequenced and the target loci mapped to their locations in the human genome (**Tables 1**)  Targeting frequencies and site locations in single-target clonesGALNT5RUNX2PPP1R12ACPA5BNC2LRP11NAGCREB1BC038110LOC55049

Paper: PMC2887962
